Paper: PMC12343946
Source: Rummagene, which extracts columns of genes from supplementary tables. Genes are given as human symbols even where the study used another organism, and not in the table's order.

Column: 41598_2025_12992_MOESM1_ESM.pdf-1-Gene_symbol
Genes (11): PGK1, HPRT1, GUSB, SDHA, PPIA, HMBS, RPL13A, TBP, B2M, RPLP0, GAPDH
